Paper: PMC8638000
Source: Rummagene, which extracts columns of genes from supplementary tables. Genes are given as human symbols even where the study used another organism, and not in the table's order.

Column: ao1c04196.nxml--sample_ID
Caption: 13 different cannabis cultivars to identify trends between their aroma characteristics and individual compounds (**Table 1**)  Cultivars, Sample Ages, Concentrations of VSCs, and Olfactory ScoresC1C2C3C4C5C6C7C8C9C10C11C12C13
Genes (9): C6, C9, SUPT20H, C12orf57, C3, C5, C4A, C7, C2
